Paper: PMC9705109
Gene lists read by software from the paper's tables and supplementary files (Rummagene). Names were converted to human gene symbols, whatever the organism studied; row order is not kept.

Column: BMRI2022-7978258.nxml--Hub_targets; BMRI2022-7978258.pdf-7-Hub_targets
Caption: are visualized, see Figure 12 for details. All molecular docking results are shown in **Table 2**  Molecular docking results of core targets and key active ingredientsESR1MAPK1AKT1TP53IL6JUN
Genes (6): AKT1, ESR1, IL6, JUN, MAPK1, TP53
